Paper: PMC9262966
Source: Rummagene, which extracts columns of genes from supplementary tables. Genes are given as human symbols even where the study used another organism, and not in the table's order.

Column: 41598_2022_15673_MOESM2_ESM.xlsx-Table_S1-Unnamed_1
Caption: but not TM-induced changes in the UPR expression signature (Fig. 2b and Supplementary Tables **S1**)  Supplementary Information 2
Genes (81): AARS1 ACVR1 ADAM17 ADPRM ARHGEF2 CALR CBLB CCPG1 CDK2AP2 CEBPG CREBRF CRELD2 CSGALNACT2 DDIT3 DNAJB11 DNAJB9 DNAJC10 DNAJC3 EDEM1 EGFR EIF2AK3 ERO1B ERP44 FAM107B FICD FLNB FNIP1 GDF15 GFPT1 GRB10 GTPBP2 HERPUD1 HSP90B1 HSPA13 HSPA5 HYOU1 IBTK ITCH JAG1 KLHDC7B KLHL24 LAMB3 LURAP1L LYSMD3 LZTFL1 MAGT1 MANF MXD1 NUCB2 P4HB PDIA3 PDIA4 PDIA6 PLPP5 RIOK3 SAT1 SDF2L1 SEC11C SEC24A SEC31A SEL1L SELENOK SELENOS SLC1A4 SLC33A1 SLC39A14 SLFN5 SNX16 STX3 SYVN1 TES TMEM268 TMEM39A TMEM50B TRIB3 TSC22D3 TTC17 UBE2J1 UFM1 WIPI1 XBP1

Column: 41598_2022_15673_MOESM2_ESM.xlsx-Table_S2-Unnamed_1
Caption: but not TM-induced changes in the UPR expression signature (Fig. 2b and Supplementary Tables **S1**)  Supplementary Information 2
Genes (69): ABHD11 AGPS ANP32A ASF1B ASPM AURKA BCCIP BIRC5 CCNA2 CCNE2 CCNF CDCA3 CDCA7 CDCA8 CDKN2C CDKN3 CENPU COX7B CYRIB DEPDC1 DUT E2F8 ENY2 ERCC6L EXO1 FAABTP FAR1 GINS2 GRSF1 GTSE1 H2AX HELLS HJURP HMGB3 HMGN3 HMMR HNRNPD ID1 KIF11 KIF20A LMNB1 MCAM MCM10 MKI67 MPHOSPH9 NASP PIMREG PLK1 POLE2 POLR3K POP1 PSMA2 PSME3 PSRC1 RBM12 RBM8A RRM2 RTN4IP1 SACK1D SKP2 SPAG5 SPC24 SPC25 SRSF1 SRSF11 SRSF7 SUB1 SUOX TSFM

Column: 41598_2022_15673_MOESM2_ESM.xlsx-Table_S5-Unnamed_1
Caption: but not TM-induced changes in the UPR expression signature (Fig. 2b and Supplementary Tables **S1**)  Supplementary Information 2
Genes (45): AARS1 ACVR1 ADAM17 ARHGEF2 CALR CBLB CRELD2 CSGALNACT2 DNAJB11 DNAJC10 DNAJC3 EDEM1 EIF2AK3 ERP44 FICD GFPT1 GTPBP2 HERPUD1 HSP90B1 HSPA5 HYOU1 IBTK LZTFL1 MAGT1 MANF P4HB PDIA3 PDIA4 PLPP5 SDF2L1 SEC11C SEL1L SELENOK SELENOS SLC1A4 SLC39A14 SYVN1 TES TMEM39A TMEM50B TRIB3 TSC22D3 TTC17 UBE2J1 UFM1
